Gene lists read by software from the paper's tables and supplementary files (Rummagene). Names were converted to human gene symbols, whatever the organism studied; row order is not kept.

Genes (8): LIAS, F11, SWAP70, MMP12, SCARA5, ENGASE, SH3BGRL3, SPATA20
Column: fcaf457.nxml-Table_1-Gene

Genes (7): SPATA20, MMP12, SH3BGRL3, SWAP70, F11, SCARA5, ENGASE
Column: fcaf457_supplementary_data.docx-1-Gene; fcaf457_supplementary_data.docx-4-Exposure

Genes (5): SWAP70, SH3BGRL3, ENGASE, SCARA5, SPATA20
Column: fcaf457_supplementary_data.docx-5-Gene

Genes (6): MMP12, SWAP70, F11, SH3BGRL3, SCARA5, SPATA20
Column: fcaf457_supplementary_data.docx-6-Gene

Genes (26): ROMO1, CENPQ, TRPC4AP, ACAD10, CSTF3, TM6SF1, LARS1, SREBF1, NUP133, UBE2G1, EIF6, SPATA20, SH2B3, TMEM106B, ALDH2, ATXN2, SEMA4D, GATAD1, PROCR, ADORA3, DUSP16, STXBP5, FAM234A, CTNNBL1, ANXA3, NFE2
Column: fcaf457_supplementary_data.docx-10-Gene

Paper: PMC12758125
